Paper: PMC4580625 (part 14 of 22)
Source: Rummagene, which extracts columns of genes from supplementary tables. Genes are given as human symbols even where the study used another organism, and not in the table's order.

Column: pone.0138726.s006.xlsx-random_modules-rand_20
Genes (57): ZNF707 CCDC120 ACLY PACSIN2 HELZ TTC5 FAM90A26 CCN6 PLEKHG4 ATP8B2 BGLAP RCC1 VIT DMRTA2 TMEM186 LONRF1 SLC35G1 DES USP35 TUBGCP3 PARP10 CMTM3 NCR3 OR5B17 TFAP4 DDN TMPRSS7 ZFAND2A MS4A12 MICAL2 LTB CXorf58 PRND SNX32 HNF4G CLEC20A OVOL3 ZNF395 DRC10 SPINK8 SACK1H NPM2 ARHGAP35 ARGFX CTRC PPP1R11 PDLIM4 ABCA6 HERPUD2 TMEM41A ILKAP IFI35 NRBF2 ITSN2 HTR3D GRPR VGLL3

Column: pone.0138726.s006.xlsx-random_modules-rand_21
Genes (62): GFI1B SERPINB10 DYNLL1 IZUMO1R FYCO1 MUC7 TNFRSF13C SYNE2 ZPBP POU1F1 NDUFS4 BTNL2 EQTN ABI3 C1orf52 NUDT21 MTMR14 PSORS1C1 AGAP9 LRIF1 TFPT CREBL2 TMEM123 EDNRA UBL7 GMIP MAEA FSHR TOR2A NTMT1 PPP1CC AHSA1 EXD1 S100A12 RSU1 ROBO3 CFAP107 EPS15L1 FTO AKAP3 MED7 MRPS27 NKX2-2 OR11A1 POMT2 TCHH FBXW7 RHO BSN EEPD1 SCN1B SNPH NCBP3 RHEX ERCC2 GEMIN6 THNSL2 POLR3GL CC2D2B DEFB110 LIN9 USP28

Column: pone.0138726.s006.xlsx-random_modules-rand_22
Genes (69): EFCAB14 TRAPPC4 STUM TMEM174 AFTPH RESF1 TGFB1 UCP3 PCSK4 GOT1 YEATS2 IFT22 EGFLAM PDE10A ZNF280C MAP3K9 ABLIM2 CABP5 OR5B2 COL21A1 EFNA4 OSCAR LMAN1 SLC35F5 POLR1G CLIP3 QSOX1 GOSR1 HADH SNAPIN FLVCR2 EOMES S100A4 TINCR MGLL MEIOB MTCL1 ZNF710 EAPP GRIK5 SMCHD1 KIFAP3 POGLUT1 DUSP2 FCAR CD1B KHDC1L ZBTB2 S1PR5 HTR3D CDC42EP2 RASGRF2 GSTA4 ZFP57 ABLIM3 EPHA1 FAT4 ZNF182 HPN ACTL10 PPA1 PIGW ANXA2R RBP4 EIF5A TMEM176A LSR KLHL11 ZHX1

Column: pone.0138726.s006.xlsx-random_modules-rand_24
Genes (65): DPYSL2 ZNF416 POU5F1 NUP93 CCDC15 ADAM7 GTSF1L ETFBKMT C2orf66 GPR156 SFTA2 ATG4A PSORS1C2 NKX2-8 LEPROTL1 P3H3 LDHA WDR70 CARD11 ANPEP SNX25 ADAM9 UBD PCDHGB6 MYO19 HLA-C TMEM229A CRYGC TMEM255A PTPRK DEUP1 MICAL2 C9 CCR2 ZNF592 KCNS1 NDUFB5 TRMT2A MATR3 TRIM40 GABBR1 MAB21L2 CEPT1 EPS8L1 FLT4 CCDC196 OR2G6 DPP10 SSBP2 LRATD2 CRLF3 ARSA CYLD KRT9 PIK3R2 GTF2H4 PPP1R3C FCRL5 SPRY4 FOXO3 USP44 NTNG2 IGSF21 OR5A2 CTSA

Column: pone.0138726.s006.xlsx-random_modules-rand_25
Genes (58): ADGRA3 MED26 ARF4 ATP6V1G2 ENOX2 CAMK2B C4orf46 COL21A1 TARDBP ACVR2A EIF4G2 MAN2C1 GLRA3 IKBKE PTPRG CNOT3 RIMKLB DEFB131A HSF4 ISL1 RGMB LHCGR SLC2A7 TRIM73 ICA1L FSCN1 SACK1H TAGLN3 LTV1 FTMT RGS12 ELN TRIM39 MAP7D1 FSD1L KIFC1 HSPD1 SLAMF1 OR5W2 IL2RG WDR13 ENSA UBE2L6 BRD2 EI24 WNT2 DPEP3 CLCN1 KIRREL3 C1QL2 NRARP H3C4 NIFK DNALI1 TRIM27 H2BC12L MEP1A RPL13

Column: pone.0138726.s006.xlsx-random_modules-rand_26
Genes (73): MELK PREPL VASH2 LRP1B ABHD3 AKAP1 TEX12 MXD3 MTIF2 MYPOP FN3K ARR3 HCAR3 ARHGAP23 CD86 ATF7 ADARB1 IRF3 ENTPD4 DNAJB6 SSBP4 ST6GAL1 PSORS1C1 UBE2W TUBB NGRN EPX PAPOLG EXOSC8 BBS12 ARRDC1 NDUFC1 DPH5 ITIH3 SAGE1 TNFSF15 PRAMEF7 CAD SLC43A3 ABHD16A OR4Q3 LIMA1 NCALD RMI2 PPP1R18 SLC12A1 ETF1 C8orf33 OR51L1 MED7 GUCY2D CCDC7 CBLB OR6J1 ZNF84 SLC18B1 FAM114A1 SLC17A6 PTGR1 SYT15 MIF4GD LIPJ ABCD3 KEL F8A3 PARD6A INPP1 POTEF DDX41 XRCC3 MAPK8 PSMB9 PLCXD2

Column: pone.0138726.s006.xlsx-random_modules-rand_27
Genes (62): ATOH7 CCDC32 CFAP97D1 AP4E1 MAP2K1 DCBLD2 C19orf12 SCAI LENG1 C10orf105 RGPD4 TAAR9 GPATCH11 SEC31B CRLF2 PLEKHH3 DOK7 EPOR UBAC1 FARP2 CYP4B1 OR5V1 EFCAB9 CCDC191 CRELD2 DERL2 VAMP2 PRG3 CDX2 POLR3C ALPP ADPRH ERFE LGALS3 ARID5B HSD11B1 BTAF1 GABRR2 NBPF4 THBS1 RHOC H2AC6 IER5 RDH11 NR6A1 ZMYM1 STK31 BCR BBOX1 RNF224 CDH19 FAM117A CHURC1 H2AC18 MMS22L MRPS18C PCDHGC5 CCDC78 CLMP CCR3 NLRP2 SYPL1

Column: pone.0138726.s006.xlsx-random_modules-rand_28
Genes (70): ZNF680 HSPB9 LMTK3 IBTK DNAJC14 ARHGAP33 SLC2A4 TIMM23B TMEM161A ZNF425 ODAD4 TSNAXIP1 NPL TRIM54 UBL3 NKX2-8 USP17L2 ANKRD9 PRDM16 ERI1 KIDINS220 CLDN12 ANO1 REEP4 ADSL KCTD15 ABCC3 ITGA2 ZBTB9 C19orf47 ZNF285 BEX1 TSPYL1 DUSP21 TGM7 FAM24B C9orf57 VTN TXN2 SEPHS2 XYLT1 LILRB4 ANXA13 FANCL NFIC KCNK3 BRD2 CUX2 ALB PARD3 STYXL1 DERL1 SPMAP1 RIGI PRKAG3 EIF2AK1 TOMM22 UPF1 RUNX1T1 RPS3 MYO5B GNL2 CIMAP2 TXNIP SLFN5 SLC2A9 CRLF3 TACSTD2 ZFHX2 NLRP2

Column: pone.0138726.s006.xlsx-random_modules-rand_29
Genes (72): C11orf52 MDC1 CYP4Z1 SLC8A3 DAG1 RPUSD2 DTL IRX5 MLYCD FGFR4 DLGAP3 NUCB1 TTC17 CCBE1 ANKRD62 FKBP2 STUB1 OR5L2 NSUN7 BMP15 KLRD1 SEC11A GKN1 C1R NHSL3 CDSN EI24 MAOA SLC7A4 SMARCC1 OSR2 LONP1 BARHL2 FUS FILIP1 SHROOM1 GPR161 HECW1 RPUSD3 TNRC6B WDR87 IL6 FSD1 CFI GIPC3 FCGR3A ACSBG2 ASB16 ZBTB42 ZFP57 PSMG2 NAT1 PLEKHA5 ASB11 SAA2 SLCO2A1 OPN1MW2 GPR156 DCUN1D1 ERVFRD-1 ZNF653 SLA ZC3HC1 CGNL1 CTTNBP2NL ZMIZ1 MTHFD2L MPV17L YIPF2 PRSS41 CCNA2 PSG8

Column: pone.0138726.s006.xlsx-random_modules-rand_30
Genes (61): MANSC4 PCDHA10 IRF2BP1 PLCXD1 DISP2 KIAA1210 PLPP4 UTP14A SLC25A39 SYCP3 GOT2 KIF25 HBS1L RANBP2 F2R RNASE8 CBFB PPP1R15A PTDSS2 CD40 MFN1 CCDC137 RSPH3 FAM219A ZC3H4 KIAA1217 KIF21B SEMA6C SMPD4 PHF19 ARV1 GPR32 TMED3 CDC123 ZNF358 HEY2 ABCF1 ENDOV SEZ6L DUOX1 HMGCS1 RFC4 CRISP1 KLK7 HLA-DQB3 SLC16A3 CPPED1 SLC16A5 CIDEC IGSF1 ZNF729 GOLGA8G ASPG MASP1 SCNN1D GLIPR2 BMPR1A IMPA2 MXRA5 SELENON PLEKHH1

Column: pone.0138726.s006.xlsx-random_modules-rand_31
Genes (75): MRPS30 EXOC4 LIPF ATP1A4 CMTM6 OR5H2 CT45A6 TNS3 ACBD4 UBC SAXO1 HRNR CCDC54 MAP2 TEX28 ADAMTSL1 ABCB10 REXO1 PLCB1 CLDN5 RNF24 ARGFX PRSS33 KLRC4 GPRC6A COQ8B LCE1C VPREB1 DOK3 MCCD1 TMEM61 MAS1L DCAF12L2 SACM1L RHOBTB1 CKM SIGLEC5 CALHM3 CTSF LRFN3 MMP13 FOLR1 OR6C65 TSPAN5 MTMR11 JAM2 ADAT3 OR1M1 GPRASP2 DUSP29 C4orf33 FIP1L1 TOP2B ACHE TRIM39 HLA-DMA H2BC21 OBI1 KCNN2 PAXIP1 ABI2 MED26 TRAPPC5 AMZ2 PTH2 FSHR OR7C2 FAM177B NNT PTPN12 TAS2R40 GK5 HNRNPUL2 NFAT5 ZNF534

Column: pone.0138726.s006.xlsx-random_modules-rand_32
Genes (61): CYYR1 CUZD1 TSBP1 PLAUR OR8K1 HMGCLL1 MT-CYB XRCC4 IDE AKR1C1 TAPBP ALDH1A2 CERS3 SAXO4 MMP28 DCHS1 GRAP2 C11orf68 LOXL1 C1orf87 SNRPD1 WNK3 LNP1 ZNF668 GFAP SLC6A6 PPDPFL C6orf15 TMEM70 PACC1 NAV1 HLA-E NME6 JAKMIP3 OR5A1 NSUN7 CHRM3 ANKRD13A TAS2R13 DHX37 WDR70 FKBPL TOGARAM1 ZBTB41 AMER1 TAAR9 NAP1L2 SUSD1 KCNJ3 NDUFA3 RAB3B VWA7 KIAA0586 RUNX3 MBTPS2 PIP5K1B SRCIN1 UCHL5 DRC1 VPS52 PNMA6A

Column: pone.0138726.s006.xlsx-random_modules-rand_33
Genes (75): MAN2B1 AHI1 SOX2 TMEM80 PTTG2 GPR150 UCP2 PTPRZ1 TALDO1 HSD17B8 ARTN TOE1 NDUFB4 TAS2R10 IGF2BP3 GPS2 TSPAN4 SYNJ2 PDZD8 HLA-C FYB2 CNNM1 SCN11A TPM3 PSORS1C1 NEUROD4 HERPUD2 FIZ1 TP53BP1 HMCN1 TMSB10 DAP3 SLC16A1 NOTCH2 RNF6 BSPH1 HLA-DQB2 OR10H3 HLA-DQB3 RAPGEF1 NADK2 ADCY3 PPP1R14B FAM181A ZNF534 DOP1A ISCU RNASE9 MROH2A SOX5 WASF1 TMEM52 UTP3 ATP6V0A1 HTRA3 PRR3 TUBGCP4 SRRM3 FBXW8 CNIH2 SLC35D1 CDC42BPA ABCC1 ZNF182 WDFY2 SLC16A6 CYB561A3 ARL3 PRLH EGFL8 RAB9B AK1 TFAP2B H1-6 KCNJ12

Column: pone.0138726.s006.xlsx-random_modules-rand_34
Genes (68): H4C16 POLR3C HLA-DQB2 CCDC88C EPB42 CATSPERD EFEMP2 OR2J1 MIEF1 OR2AG1 RESP18 OR10C1 MORN2 ISYNA1 MDP1 KCNAB2 SPATA3 CIPC C20orf203 LENG1 POLR1G MDN1 AFAP1L2 FLRT2 IZUMO2 MCM2 LSAMP DMBX1 HLA-DOB NEUROD1 FHIP2A TP53I11 KLHL10 PLEKHO1 MED22 HID1 EIF3J ACCSL PDGFRA GPRC5A C8orf34 TMEM132E RBFOX3 PTGIR PTDSS2 IRAK2 C15orf62 NUP54 PSAPL1 PTGDS GTF3C1 KCNH3 EPHA7 PLGLB2 ZNF256 HAGH TPSB2 NGDN LYZL6 DOP1A AFF4 BMAL1 NCKAP1L DHRS7 CDKN3 IFNGR2 GPR150 BMPER

Column: pone.0138726.s006.xlsx-random_modules-rand_35
Genes (57): ERAP1 CCKBR STX8 KAT2A PLEK BBOX1 CCDC152 PRTG INSIG1 AZU1 DRC5 CD209 TBC1D10C C4orf36 SLC4A7 UNC93A CNOT3 ATP2B1 DGKA PAFAH1B2 RGS7BP BNIP3 BEND4 RDH13 RHEBL1 SLC41A1 SNX9 CD74 TSPAN33 DDHD2 MANF SH3BP1 PRSS23 EHMT2 PAIP1 PTPN6 IGFBPL1 CCDC15 NAIF1 CCDC142 SPATA2L TARS1 MROH1 SIGLEC12 RAMACL DRC7 LYRM2 TDRD10 MSH5 NUP85 HYAL3 CYP27B1 ZNF425 PNLIPRP2 KIF13B LDHB PLD4

Column: pone.0138726.s006.xlsx-random_modules-rand_36
Genes (62): KCNE1 MIS18BP1 BPIFB6 ENO4 RNF212B TBC1D9 GRAMD2B SPIC IGFBP7 CPNE9 ZFAT PNMA1 LSM2 LRRC66 OR6C68 BORCS6 MBP SSBP2 HDHD3 UCP1 CYP2C18 POU4F2 POLR3B CDC25A GRM5 DEFB132 ABCA6 SERPINB8 RALGAPA2 ZNF19 EMC4 QRFPR MMP20 DLGAP5 SYNE3 SPTY2D1 POU5F2 STK39 PLAU ATP5ME GSG1 MBOAT7 RTP3 HCCS PRRT1 SLC28A3 ATF6 SERPINB7 ACAD8 CCL28 HARBI1 DNAJB5 CBS WDR82 WDR75 FICD ALDOA LPCAT2 DNAH2 NLGN3 TCAP RSRC1

Column: pone.0138726.s006.xlsx-random_modules-rand_37
Genes (71): VSTM1 IL17A PCDHGC5 DEFB127 DOCK6 CTSB KCNAB3 KRTAP11-1 UGT1A3 ZNF667 H1-7 ARNT CELA2A ZNF253 GPX7 NCF4 NEURL1 RELT LAMP1 FOXL2 HPSE2 DNA2 ADPGK ST6GALNAC1 FOXD4L3 TBC1D16 KRTAP4-6 RIOK1 PLAUR OR1N2 CIB2 RAB27A GPSM3 PSMD1 OR10A4 MRPL39 KCNC2 BMP6 VMA21 MED13L PRR29 COQ8B GPSM1 AMTN KIF9 AGFG1 CNTNAP2 RPL7A MKRN2OS FHIP1A PSMB8 ACVR1B RNF220 KRTAP10-12 NT5M PRPF31 GPER1 UGT2B15 TIFAB R3HDM2 SLC22A24 CDK5 SERPINB7 IRF2BP1 OR3A2 STAB1 MST1R BMF MIX23 TACR3 CP

Column: pone.0138726.s006.xlsx-random_modules-rand_38
Genes (65): NCR1 TTC12 MAGT1 SEC22C GABPA PSMC2 TMEM9 OTOP1 SEBOX INTS9 DPM1 CALD1 MINK1 PSMB9 TMPPE PASD1 TLK2 MTMR3 EFNA3 OR2I1 NKIRAS1 ESPN MYDGF ZC3H3 ITPKB GMFB SLC2A9 HOXA3 OR2W1 FAM124A MAS1L NUP153 OR5A2 OR13C3 MRPL9 HLA-DPA1 SLC4A7 SLFN11 MAGEA1 EXOC8 SLC15A4 AGPAT1 TNFAIP6 CARD6 CENPK SSX7 CLVS2 MSH5 ZNF678 DEFA4 OXLD1 MED9 ADGRG5 LY6D CCNA1 WNT16 WDR97 PLA2G4C SAA1 WHR1 TAF15 C2 TIGD1 MTIF2 CGREF1

Column: pone.0138726.s006.xlsx-random_modules-rand_39
Genes (68): WFDC5 TMEM14C ZSCAN2 CD5 CCDC28A NRTN TMOD1 PGM1 CENPK SECTM1 RAB33B PACRGL ZNF324 FXN OR5K2 DGKK MAPK9 BTBD19 DTX2 NKX2-8 LSM14A CHRNB2 NARS2 GPA33 KCNK1 SERPINA11 PHC3 MIP OR6M1 ANKS1A FMNL1 ZNF784 NUDT2 KATNBL1 ADGRG1 HEPHL1 TAS2R46 NPDC1 POLB SLC16A3 CLIP3 KLHL27 RP1L1 QTRT1 PTGDR2 PLCL2 GOLGA6A YIF1B TRIM39 DAZL PLEC RNF220 CGAS TRIM62 MYCT1 UBAC1 RTKN2 ENTPD8 TMEM94 UBR4 CNR2 HDAC5 SMN2 INTS6L RCN1 PAH CYP3A4 LTBP3

Column: pone.0138726.s006.xlsx-random_modules-rand_40
Genes (69): SLC34A2 PUF60 SPANXN2 NCS1 CD2BP2 ELOA2 USP39 ZNF688 ZFP41 MT-ATP8 HSPB7 LGALS7 LTBP3 ARMH1 JADE1 CEACAM5 SSRP1 ADAMTS10 SHKBP1 PATE3 OTULINL PPP2CB RABEPK CNTLN TMEM98 PRDM13 DCAF8L1 DLEU7 RNF6 BEND3 RAB3D LCE4A RNF39 AXDND1 HNRNPCL1 CRACD ATG16L2 SLCO6A1 ACR URGCP RBM6 PCDHA5 PIGS MAGEA3 COX6C PFDN6 MEGF11 SCMH1 NME9 HTR7 VN1R3 TTYH1 MAPK12 GRIA4 ARGLU1 LEAP2 PHGDH CUL2 BAIAP3 RNPS1 MLLT11 SLC25A45 PARP15 RGL1 RUVBL2 TSKS KRT36 MRPL52 LY6G6C

Column: pone.0138726.s006.xlsx-random_modules-rand_41
Genes (67): KCNQ2 BRD1 EFCAB9 ARSL SF3A3 SOX18 PLEC BDNF C11orf21 PITPNM1 TIFA KANSL1 APOC3 CYB561D2 CFL2 BRINP3 SPMIP6 C4BPA BAG6 BCL9 CATSPERQ TECPR1 C1orf210 RAMP3 RNASE2 GUF1 SULT1E1 B3GALT1 AKAP11 CAV1 HES7 CAVIN4 VSTM1 TMEM207 SIRT3 HCK NKX2-1 PTPRT PRRC2B GDPD1 DNAAF4 B4GALT4 SDR39U1 RABGGTB ZNF157 RTL4 LRRC31 RHEX PRRT1 ATF7IP2 CCN5 CWC15 FGF13 OR52E6 RPL30 GLRX CHST1 SGO2 SSRP1 CDC5L ATMIN CEMIP2 HERC5 WRNIP1 KNCN SP5 KIF5C

Column: pone.0138726.s006.xlsx-random_modules-rand_42
Genes (67): UNC13C FXYD5 DR1 TMEM9B SUSD6 UGGT1 KRTAP12-2 GDF10 UBE3C RITA1 PIBF1 HLA-DPB1 RPP21 RTCA GNAT2 LEP ZNF541 EXOC3 ARNT2 MAPK13 RFX4 TARM1 SIGLEC6 SREBF2 CIMIP2A SAA4 CSRP2 H1-2 MAPK8IP2 PRELID2 DXO DAOA CLTCL1 TCERG1 IRX4 FBXO39 RPS27A KRT6A UBE2D4 TAS2R60 PRAMEF7 KAT6B TPTE2 MAGEF1 INTS6 MOSPD3 SLC25A28 HLA-E BTBD1 PSMB6 ANKRA2 A4GNT CECR2 HLA-DMA OR10J4 CST6 DFFB PCDHA13 VMA12 C19orf44 STING1 TXNIP C4A KLHDC4 RAB43 RYR1 TMUB1

Column: pone.0138726.s006.xlsx-random_modules-rand_43
Genes (64): SCN11A ATP6V1C2 PRICKLE1 EIF2A KIF1B TSTD3P MBOAT7 MUCL3 FAM178B ARHGDIB YBX2 METTL21C CCDC28B TIGD5 ANKRD42 PFDN6 AP3M2 C4BPB KCNJ14 CDR2L MCCD1 RNASE4 RPS3A TNFSF9 MEP1B HMMR PARP6 FAM180A MCFD2 ARMC1 INSRR CEP44 CHRNE MSH4 CORO2B SNAI3 SF3A2 PRR3 PRAMEF22 NRG2 PIGG IRF6 EIF3H TAX1BP1 TGOLN2 ITSN2 ABCG8 MYOM2 YBX3 PTPRJ NCKAP5L CEP170 H4C8 DCTN6 CNOT8 CTF1 AZGP1 OR2B11 UPP2 KCNIP3 ANAPC11 PARG MAPK15 XG

Column: pone.0138726.s006.xlsx-random_modules-rand_44
Genes (62): NIT2 TTF2 PIGQ CTAGE1 IL3RA KCNQ4 COG4 APOOL YEATS4 GRM5 CDRT15 EID2 CLDN17 SPRY2 TIAM1 FAM184B ADAMTS7 SSU72 PCDHA3 LBP CLRN2 GJA1 HSCB OR4B1 MSH4 TAS2R7 KRTAP7-1 SLX1A HIGD2A DNAJB5 PPP1R11 HOXA9 PGA4 SENP3 TPMT CFH TMEM244 ANKRD27 HEATR3 TAP2 CD27 ANTXR2 SYPL2 C2orf68 LAT2 ABHD16A SLC6A13 RWDD1 LRRC10 DNAJA4 HM13 CUTA PHF10 OR14J1 KCNV1 FBXL16 FHL5 CPED1 SLC25A48 TMCC1 FAR1 RSPH3

Column: pone.0138726.s006.xlsx-random_modules-rand_45
Genes (64): NKX2-6 TXLNA PALB2 MSL2 TLL2 H2AC19 GPSM3 SLAMF9 ATP10A XKR4 SOST TTC7A AMY1C NUP210L SPDYE1 ANGPTL8 SIKE1 VRTN LRRC70 PGM2 SECTM1 KIR2DL5A TLE2 USP43 IGFBP4 CRP CBX2 TTBK2 SLC3A1 RNF112 TMEM200A TENM2 RFX1 HS2ST1 OR12D1 NCOR2 TAF1L C4orf17 GSN DERL2 STOML1 GGN KCNAB2 PCDHB4 SEC11A ASF1A MICA MOGAT1 MRRF LAG3 HR AKR1E2 KIAA0930 ZNF737 GANC HRH1 STKLD1 B3GNT4 OR6A2 FNBP1L WDR45B OR5H15 MEGF6 KIR3DL3

Column: pone.0138726.s006.xlsx-random_modules-rand_46
Genes (67): PSORS1C1 CAMK2B SLC4A10 MSS51 ACBD3 RXYLT1 ENKUR B3GALT5 H2AC20 WDR87 PRDX6 PRAMEF10 UGT3A1 DDX49 PRSS22 CMC2 OTUB2 TBATA BAG6 BET1 WDR27 ASTN1 CPED1 PRR33 TARM1 MRPS9 TMEM177 CEP126 CCNB2 SLPI PDSS2 MIF4GD RBBP9 COL27A1 IFNA13 MTFR1L VPS11 TESMIN TMCC2 CWF19L2 SREK1 SAXO6 PHLDB1 MED12L UBE3A PIGS RAB30 HMGN2 FOXD1 SLC25A34 LAS1L ANKRD36C RPS4Y1 PLK2 AVIL NKX6-3 PLXNA3 PRSS27 TYSND1 DDI1 DENND4C PSMB8 CYP4F3 CDH16 CD5 VIPAS39 PBX1

Column: pone.0138726.s006.xlsx-random_modules-rand_47
Genes (65): C2orf78 PAGR1 HLA-DMB FXYD2 AHCTF1 MTFMT KIF5A TCF7L2 MDC1 TTC31 LENG1 ZNF724 PHLDA1 SLC38A9 PWWP2B LCE2D CCL1 ZCCHC7 DEFB132 ARFIP2 RAP1B RS1 GRPEL2 ZNF816 ZZZ3 SSPN KIAA1958 GPRIN1 DEXI EMC8 CLDN24 TRIM31 ACO2 GJC2 LY6G6C KSR1 BSDC1 BCAS1 MCCD1 TMEM216 OR2G6 SPMIP5 AIF1 FAM234B PPARG PBX2 PPP2R3C GOLGA8H PHYHIP PSMB8 NLRC5 RIMS3 WDR17 POM121 PHF20 POC1B ANGPT1 PDIA5 TMSB15A KIF13A TSPY1 TMPRSS15 OR13J1 ANKRD54 SLC22A17

Column: pone.0138726.s006.xlsx-random_modules-rand_48
Genes (69): FUZ TATDN3 KRR1 VPS13B GOSR1 NUTM2G PTGS1 GOLGA1 MAFB PNLDC1 GAGE12E DPF1 MCTS1 C9orf85 SLC6A2 GUCA2B TMEM190 PLAGL2 PGPEP1 FNDC11 NR0B1 SPMIP7 DALRD3 DCBLD2 SLC22A9 TRIM10 TPSAB1 FN3KRP CLMN C4A NISCH AGPAT1 LRRC43 GJC3 AGO1 TNR SLC16A9 SLC10A4 MATCAP1 NUAK1 ZDHHC22 RTL3 TFF2 PRR23B RABEP2 CALML6 HDDC3 ELP6 AP5B1 SMCHD1 CACNA1D FIGNL1 MRGPRD CERT1 GRAP2 HDAC8 RNASE3 EBF4 NOCT MRTFB SFRP1 NDST2 TMEM39B CC2D2B AURKC OR51B4 MYRIP RNF185 IVL

Column: pone.0138726.s006.xlsx-random_modules-rand_49
Genes (67): ITGAX DNASE2 CASP5 MT-ND6 SMIM35 OPN1MW2 KIZ TNFSF11 TMEM108 TRABD2B SYCP2 FOXA3 EMC6 SSBP1 CHIC1 MRPS26 ITIH1 OR5T3 TCF23 ARMC9 TDRKH SAMD11 ARHGAP11B PSMB9 ATAD3C INVS TRIM26 MAGEA12 BFSP2 PITPNM1 MAP3K12 SPHK2 C7 FAM135A ZFX PTPRT HYAL1 KIFC1 DNAH8 ZNG1E GPD2 ARL13B FAM161A GAP43 DLC1 RGL2 STX5 USP47 FCGR2A MMP3 RTN2 PFKFB3 C5 CYP11B1 OR2L2 PPRC1 ZNF239 JRK SPATA6L CSNK2B GPM6A SDF2 FGFBP1 SLC30A7 USP17L5 ABHD3 MUC4

Column: pone.0138726.s006.xlsx-random_modules-rand_50
Genes (71): ZFAND6 IL13 GGCX KCNH6 USP5 CDH23 USP21 OR2T12 SDR42E1 SLFN13 RNF144A MYH15 KL HPCAL1 NLGN3 ZNF689 FANCE RHO GALNT17 RBAK RNF181 CD22 ZNF789 OR2AP1 CES2 CNOT3 NUDT21 RBMX2 DSEL DPY19L2 KIZ ZNF837 ZBTB18 CIMIP2A C22orf39 ATP8B2 IPO4 ERAP2 TMEM18 CLPB ACRBP SPATA31C1 OCRL ASB12 CIMIP5 OR9K2 POU2AF2 HEPHL1 TAC1 WNT4 ANKMY1 SLPI SNRNP70 ZNF770 CIROZ H2AC14 H2AC19 GFOD1 EGFL6 MTHFS CAMSAP3 API5 IP6K2 E2F2 SKIC3 RBM17 TRIM6 TRIM26 REN MEOX1 SORBS2

Column: pone.0138726.s006.xlsx-random_modules-rand_51
Genes (62): HYAL3 POTEI OR2H1 TNXB SHISA8 GPAM NXF3 MELK CNTN3 CD300E OR11A1 INCENP TNF CRIPTO3 WDR25 GSDMC ZNF182 RASSF10 C1orf54 ADPRM FAM89B SMTNL1 NEDD4 AMZ2 LYST C6orf120 CMTM3 CUZD1 UGT8 USP54 ARMCX5 ACBD5 BRD2 WDR7 PSMB3 ORMDL3 MED18 HACL1 SDHD SLC2A14 PRKAA1 BST2 OR2T33 PODXL2 CSNK1A1L ALDH4A1 ADAMTSL3 TRIM26 DNAJC8 CHST10 C19orf53 RWDD1 HSPA14 SPECC1 ALOX12B MEMO1 KRABD3 LMNA F10 ADGRG4 ERBB3 PNLIPRP3

Column: pone.0138726.s006.xlsx-random_modules-rand_52
Genes (61): TRIM31 NDST3 CHRNB1 UBE2E1 CTNNA1 LILRB1 CHAT ZBTB6 STAT4 WASHC4 C1QTNF12 CFAP73 PSPN LCA5L NR2C1 FAM78A ARMCX1 GPR137B TBXT FBXL20 TMEM69 LGALS7 AACS OR52E4 PRKRA SAXO6 TMED9 TNFRSF8 PADI6 TSLIG1 AQP1 KLHL10 CCDC122 ARF5 PREP ARL5B PKNOX2 ANKRD16 PRAMEF20 BMP7 PAIP2B FAM3A RDH13 ZNF43 ZP2 DHODH KRTAP6-1 HINT2 CHUK TTLL5 CAPZA2 ADK LILRB4 HSF4 ACSL1 LMNA OR6N1 GABRE FOXK1 C1orf226 KBTBD11

Column: pone.0138726.s006.xlsx-random_modules-rand_53
Genes (66): TPBG PRB1 OR5V1 TNFRSF14 NAA25 TMEM163 DDHD2 CHRNA2 AMZ2 OTUB1 GNB1 HMGB4 ANTXR1 HOXC8 C3 TCERG1L SCRIB RETN VASP ZNF311 EIF4H HNF1B SPATA1 USP31 GIT2 DDX54 SLCO2A1 SLC25A17 CT55 TOB2 GOLGA8G KRT72 SEMG2 RIOX2 OR2J3 NOMO2 ZFX RHCE GLYATL1B DNHD1 TACC2 FDFT1 MRAP2 CCNJL HLA-DQB1 ZNF385C TNFAIP2 CDYL2 QTRT2 KRT6C COLEC11 FOXR1 CLIP4 YAE1 LGALSL UGT1A1 MEOX2 C6orf47 GP1BA ATAT1 OTX2 LMBR1L KIR3DL3 CXCL12 MRPS18B DIAPH2

Column: pone.0138726.s006.xlsx-random_modules-rand_54
Genes (69): OR56B2 ABCF1 ALKBH6 NAP1L5 S100PBP TNRC18 ASAH2 TRIM6 CHST6 TESPA1 EAF2 NAGK AFAP1 GABBR1 RAB27B LGALS13 CRHR1 CLPB CWC15 ULBP2 ACBD7 STT3A GRIN1 MPC1 TUBE1 DTNA OR6V1 CWC25 CCDC14 MRRF CHPT1 TMEM67 SPRY2 SLC25A51 ALDH6A1 ALKBH8 VEGFC ERP44 SRSF7 SLC22A24 LSM3 CDK1 KLF8 PELI2 PSG8 MAJIN ZCCHC24 VPS13A TLR1 SFTA2 CNGA2 ZSCAN18 DCAF11 MALRD1 TRIM62 SMIM12 DSC1 LRCH4 TMEM106A PPIL3 AKR7A2 FBXL3 VPS37D SLU7 PRRT1 CFP ME2 QDPR IQCF6

Column: pone.0138726.s006.xlsx-random_modules-rand_55
Genes (71): PHC3 BMX SLC6A14 CCDC171 GIMAP2 PDZD4 PEPD TP53INP2 ERC2 C18orf54 BPY2 OBP2B BRD3OS GTF2H4 MBNL1 TMED6 CCDC22 MCM2 NHLRC3 CINP HSD17B1 GNG5B COQ9 FHIP2A PPP1R3B SERINC5 VPS53 SH3RF2 SEC31A FAM180A KIAA1586 ZNF619 YBX3 PPP2R5B MED1 TSGA13 IPMK UQCRC1 SYCN GPR162 GHRHR CT47A4 TARM1 HLA-DOB ECE1 SYT7 ATP6V0A1 KDM4E SLC39A4 INHBC RPL14 COQ6 SPINK13 IFFO2 FAM90A1 NKX2-6 POLE4 POLR1A MPV17L ZAR1L PPID POFUT4 ATPAF2 MUC3A PRR3 CHSY1 METTL24 KRABD2 TRAPPC5 C1orf74 LOXL3

Column: pone.0138726.s006.xlsx-random_modules-rand_56
Genes (72): SLC13A2 CDCA5 PKD1L3 C2 RCAN1 SPN HMBS ASB8 RPL29 TNNC2 BEND2 C10orf62 ARPC1B NUPR2 BACH1 KRT75 VPS33A AFF2 KCNJ12 USP2 ZNF12 SLC5A3 GABRB1 GORAB NRXN1 NDUFS2 AHI1 MMP19 FUT6 IL13RA1 IL4R LDB1 LGR5 SKIC2 ADGRB1 GPRASP2 TUBB3 YWHAZ CAPN11 MIF FZD2 KLK7 DEFB127 PCSK9 IER3 SLC25A2 LNX1 MAFG CRIP1 C11orf16 ZSWIM2 FUT2 TNF USP17L1 HARS2 SAPCD1 DACH2 ZBTB38 SLA PSMB9 SLC36A3 ST6GALNAC1 NLRP2 TUBA3C GDPGP1 TRAPPC2L MAGED2 EXOC7 ADCK1 KRT20 PPARG VMA21

Column: pone.0138726.s006.xlsx-random_modules-rand_57
Genes (69): C9orf40 MSANTD2 GARRE1 TOX UVSSA RHBDD3 DARS1 CASP7 PHF19 IGF2BP3 HSF1 PDE5A SLC31A2 PABPN1L TFF2 IL22RA2 SETMAR RRP9 MIGA2 TRPV2 OR10AD1 HOXA2 YKT6 YTHDC2 TRIP13 ADGRG3 EIF2B2 ATXN7L2 SIGLEC7 ASB10 PRRT4 DRD1 AP4S1 MAGEA2B FBXO27 ARPC2 SNURF ATAT1 ZNF284 STARD8 MRPS26 MUSK RABL2B SOSTDC1 PURG CCER1 STEAP2 UBE2O ANKRD34A IMP3 H2BC17 TRIM68 TGIF2LX ADH1C FAM181B DYNLT2 TLR3 LYZL6 SMIM2 SCAP OR1J2 HGS DOCK6 CDC45 SCAF4 OSGEPL1 SUPT7L SUPT16H NASP

Column: pone.0138726.s006.xlsx-random_modules-rand_58
Genes (64): SPATA17 MOSPD2 CIMIP4 NBPF15 SLC39A3 APBA3 FAM90A10 ANKMY1 GLG1 FLI1 EHBP1L1 EMSY OSBPL3 IFNA13 RAB1B TMEM192 DAZAP2 ENPP4 CT47A3 PTGES2 HPS4 CARNMT1 MTUS1 SLC66A3 PON3 CLIC4 MYBL1 RBM15 ERCC5 RGS7 EGFR EDRF1 PICALM TRIM36 POLR1C MGST1 RELL1 INSC OR8K1 AMPD2 MAGEE1 BCL6 SCP2D1 DGKH TDRD3 TYMS IRS2 CFAP100 TAP1 ATP6V0E2 PRSS22 KATNAL2 TMLHE NASP LRRIQ1 SH3RF1 FAM171A2 RAB26 MAMSTR TCF12 ERAP2 IFNA6 PLEKHA6 SLC23A1

Column: pone.0138726.s006.xlsx-random_modules-rand_59
Genes (63): AGER ZSCAN16 DNASE1 FAM156A NDUFAF1 LRP4 SLC44A4 TBC1D4 PEX11G CEP20 C6orf15 TMED7 NALF1 FGF2 GYPE RAB1A AIF1 SLC25A45 OR4K1 FKBP1B NOX1 PAN2 NR1D2 RAD51 CALHM1 RAPGEF4 ORMDL1 PNCK MOB3C APIP CNOT2 SPIN2A EPG5 POC5 BCAN KLK10 POLR2B UMODL1 FBXW4 SULT1C3 ARID4A ETFDH ARMC12 ZNF649 DND1 OR1L8 IAH1 OVOL1 WIF1 CD151 ZNF865 EFNA2 SACK1G GABRQ TTLL3 ZNRF2 INCA1 PCDHGA10 CRYAB PPT2 ZBTB32 RWDD3 AK4

Column: pone.0138726.s006.xlsx-random_modules-rand_60
Genes (64): HSPA1B PAX4 TM2D2 MED20 KANSL3 MZT2B OPN1LW DUSP6 POLQ SRCIN1 CPVL GCOM1 FAM53C SPTBN1 RPL3L LIN9 MBD5 CENPP WIPF3 VRTN PPFIA4 ZNF667 GUCY1A1 PDE6A LY6G5B TTLL9 NAGLU PCOLCE2 MMP23B STAT5B PITPNM1 CSAG3 NDUFAF8 ATP6V1E1 C6orf15 KERA HLA-E ABCB10 BTBD8 MPO LY6G6F JUN OR4C5 CSMD3 LGALS12 SLC19A2 ABCA3 PRL SMARCD3 NOC3L TMEM267 COL22A1 ARHGEF17 CHRM3 MGMT SLC26A7 RNF128 VPS37A IFT70A NLRP13 GIMAP5 KLF12 TNNT3 ARGLU1

Column: pone.0138726.s006.xlsx-random_modules-rand_61
Genes (65): RRM2B TOP3A TMSB4X ZC3H14 SLC2A6 DLX5 TECR CEACAM16 NALF1 TMEM143 ZNF358 CAVIN2 PCK1 CEP128 ALG12 GOSR1 C4BPA RHOBTB2 GABRG3 FOXD4L4 MCM5 SNX15 INPP5K VPS37A ERMAP CX3CL1 CRYAB DNAH12 LHFPL5 MTNR1B APAF1 CCNB1IP1 SUMO3 STYK1 MIGA2 VAPA ARPC1A ZNF860 HOXD12 PIPOX RETREG1 SRRM3 RAE1 RAB11FIP1 HLA-DMB PRKCZ CHST9 SKA3 BAG2 CYP4F3 CCL3L3 ZNF800 UST FNBP4 EPPK1 NEK9 TPRX1 RNASE12 SOX18 DSG4 EIF3G IL9 AIDA IL5RA KLRC2

Column: pone.0138726.s006.xlsx-random_modules-rand_62
Genes (60): ARSK AKR1A1 IFITM5 LRRC8E ANKMY2 PHOX2A MPIG6B SURF2 MPDU1 TRIM15 MAK LMNA ARSD SCRN3 SLC26A3 SMCO4 USP24 CIART SERPIND1 REM2 GOLGA6D KNSTRN KCTD20 MYC C2CD3 GJB5 MNX1 NEB SHLD1 GPR149 PTMA PRSS54 RAB5C SULT2B1 SPPL2C ZNF491 TAS2R8 RBFOX1 CPEB4 NNMT PLA2G7 KTN1 MBD3 ARHGAP19 ZFHX3 EXTL2 MUC15 LSMEM2 VN1R3 TMCO5A BAG1 ADI1 MTMR9 EPS8L1 RNF43 TAL1 POGLUT1 ZNF544 IFNE TAS2R42

Column: pone.0138726.s006.xlsx-random_modules-rand_63
Genes (66): RHOT1 CD93 OR13C2 H2AC20 MC2R TMSB4X TUBG1 ZNF548 SLC25A33 ZSCAN12 CFAP97 SH3BP4 DPM1 ACSBG2 KIF17 FANCD2 OTUB2 RALY BEND5 CEP15 PPM1H TM2D2 SENP5 UPF3B MAD2L1 VSTM1 DYNC1I1 WFDC8 LHX8 COG6 FSIP1 NEK5 GIPC1 HNRNPA2B1 CSRNP2 ZGLP1 NSUN4 PTPN2 RFESD TACR1 PRR33 TPCN1 ZSCAN25 AGTPBP1 COA5 CNTRL BRD2 CXXC1 OSCAR PCDHA9 DTWD1 STX11 NCAPD3 GNA11 DNAAF1 BMP2K PRDM14 EFNA5 TEAD2 GCSH TTC12 ZC3H7A OSTM1 HOXD12 SLCO3A1 MYO18A

Column: pone.0138726.s006.xlsx-random_modules-rand_64
Genes (75): C6orf47 DNAAF9 PRR5-ARHGAP8 BRCA2 RGS16 PRR33 TCF19 MYOC SESTD1 ADCK2 PPAN PAX5 SLC18B1 RANBP2 PPP1R3C KPRP ADAMTS1 CLIP1 SLC38A2 BMF DEFA6 OAZ1 ETF1 TMEM97 TTC6 S100A7A HIP1 METTL5 LCOR SPMIP2 CIAO1 URGCP ZNF513 KCNK3 TRPV2 OR5H15 OR1M1 PLXDC2 LY6G6F PPIL4 CRYL1 RUMY4 CEBPB RNF19B KRTAP5-3 SHISA6 H2AX C10orf71 PCDHB12 RPL26L1 RPGR SPSB4 ALDH7A1 PPIL1 ZNF251 SIRAL2 PIK3CB USP39 TRIML2 VPS9D1 IL1R2 CAAP1 SIKE1 NLRC4 CELF4 FAM47E SYT15 DAP3 DLGAP4 RAN HSPA1L PLCL2 CAVIN1 CDC42EP2 ANKRD34C

Column: pone.0138726.s006.xlsx-random_modules-rand_65
Genes (71): CEACAM4 KPNA1 PBX2 HS3ST2 TRIM50 BAIAP2 ZFP62 TFPT PHOX2A SESN1 LTBR H2BC21 SLC6A16 PSMB9 ZBED2 SPMIP3 RXRA FBP1 ULK4 ATP1A4 PRDM6 CKS1B TIMCC SH2D1A CAAP1 FRMD8 AFG2B AHI1 TRIM46 TRIM40 SNX1 HMGN4 CD38 PSIP1 CUL3 OLFM3 MLF2 MSL1 NDUFAF2 ATL3 IFNL3 FXYD1 TMEM268 CASP4 PHF12 HLA-DOA ZRSR2 METTL8 PI16 TMEM247 KRTAP10-6 SASH1 OR5AN1 PRDX1 NEK7 GOLGA8H BPGM SLC12A4 DUSP14 KIF20B FGF3 TDRKH GTF3A CPNE2 PBX3 OR51M1 PURB FOXP2 NAPG TRIM39 PIGS

Column: pone.0138726.s006.xlsx-random_modules-rand_66
Genes (66): SEMA3G FRG1 ITGB1BP1 RAB34 HIGD2B GRB7 TMEM38B SDR42E1 SRGN GALR2 TNRC18 CASP8 MLEC MUC20 TERF2IP ZZEF1 SPINK6 ZNF22 CDHR1 HFM1 PCBP2 GNAZ CARD11 IGFLR1 KCNJ14 KLK2 RASSF2 OR52B2 TMEM237 PPP1R10 TBC1D3C LIFR SERPINB7 FLT3LG RPS3 NT5E CDYL2 STAT4 TMEM278 MICOS13 SNX22 TMED9 PDE7B ADAMTS13 ZFP64 AK5 RUSF1 NOP16 MDC1 CDIN1 RMND1 NUDT1 GREB1L CD300E SLC24A3 LTBP4 CREB3L2 APOBEC3C KRTAP10-7 OR4X2 ZNRF2 IFI6 IPO9 MUC5AC CT47A7 CSF1

Column: pone.0138726.s006.xlsx-random_modules-rand_67
Genes (55): OCRL AGRP KRTAP26-1 RPA2 FBXL5 OLFM1 SURF2 ZSCAN29 UTP4 OSCAR CD70 RSRP1 CCL26 SLCO1B1 CCDC91 NPBWR2 CCDC171 OSBPL8 SEMG1 WAC FAT1 MAP3K14 LIAS OR51M1 FOXN4 RCC1 STARD5 KCMF1 MFGE8 AVPI1 DRC4 C1orf162 PNLIP COX4I2 CFAP46 NSMAF GOLGA6L1 HERC3 TANC2 PRSS48 PHTF2 GRIN1 UBE2V1 MBOAT7 CRELD2 SEMA4F PRSS35 HOOK3 MANF TMEM143 EDEM1 ZBTB17 EYA1 OR52M1 WDR1

Column: pone.0138726.s006.xlsx-random_modules-rand_68
Genes (70): OC90 MAPKAPK5 SPON1 RELCH DNAJC9 EN2 MRPS9 CDSN MKNK1 NDUFA3 ABHD14A SWSAP1 PHAF1 WDR37 GDAP1L1 IL4R ACOD1 SVIP FHL3 PPIP5K2 GAS2L3 FGF2 NRF1 IFT52 DDR1 TMEM217 NKIRAS2 HIGD1C TRIM26 TTLL3 AASDHPPT CALHM1 HNRNPH1 EAPP MED31 GNAT2 ABLIM1 PTPN13 INTU ERG CNOT2 ZDHHC14 NMUR1 SLC13A3 GTF2A1L C1orf21 YARS2 CLDN11 SGK3 SOX10 OR5H15 ECHDC1 BOP1 ANKRD6 BCAR1 RPS28 POU2F3 PCBP3 FGF11 SNURF TEKT1 SPANXD OLIG1 PSMC5 DDX3Y CCDC172 KCNMB3 SPDYE6 CT47A4 AGO4

Column: pone.0138726.s006.xlsx-random_modules-rand_69
Genes (59): NUBPL ATP11B DYNC2I1 CDKL5 TAS2R14 CNOT6L RPS14 DACH1 PROCA1 SIGLEC9 YES1 OR8K1 MAOA TMEM74B VPS36 ZNF718 DMRT1 IQSEC3 TIMM23B PTP4A1 JUP ACSS3 GPC5 HAT1 XPNPEP3 GTF2H4 TOP2B AMY1A DUS3L AUP1 HES6 B4GALT5 OR8I2 ST14 CMPK1 FASTKD1 CRISPLD2 OR6C70 TP63 DCX PATE3 ANAPC16 CNST DDB2 TAS1R3 OLAH MROH1 IFNG GNL1 CT47A12 TMED5 NBPF10 CPT2 WWP2 GOLGA6L1 CD14 PYCARD OR52E1 ZSWIM2

Column: pone.0138726.s006.xlsx-random_modules-rand_70
Genes (69): SKIC2 SLC5A9 GFRA1 SLITRK5 TAS2R38 TTC22 ATXN7 HFE TBC1D4 ARHGAP12 OSCP1 MYL11 CENPW CT47A12 TSTD3P ZNF558 POLR2H CTDNEP1 LYSET HTR3B TANC2 TMA16 RPL3 COX6B2 LILRA6 RYBP HLTF PCDHB4 MPIG6B CLCA1 KLHL22 GEMIN7 SNX30 ZNF624 MADD OR52L1 RNF11 PIGS PECR DHRS11 TPX2 MLLT10 ARHGAP23 CMC1 TRIM44 ZNF691 RHOV INTS11 PLEKHG4 NID2 USP43 NAT16 FPR1 PRR5L ZNF556 GRB2 CDK4 LILRB3 UNC80 CASZ1 OR52B4 C2orf80 SYPL1 BCL2L11 TKTL2 KRTAP20-3 TREX2 LRBA HNRNPUL2

Column: pone.0138726.s006.xlsx-random_modules-rand_71
Genes (65): NEK6 KRTAP12-3 KRT7 NAT9 RPS28 SLC13A4 ZNF425 ARL3 SLC24A1 ZBTB49 ZC3H3 C1QB LAD1 CORO1A CALU APH1A ZNF586 PTPRCAP CPEB2 UCKL1 MKI67 TAMM41 FLOT1 CD300LG TANC2 C2orf66 DNAI7 TNXB CSTF2T HSPA1A MYCBPAP KLRD1 GABRQ ADRA2A KCNMA1 PTPN3 AKR7A3 HIF1AN KICS2 ZNF692 MTNAP1 THPO BICRA PLBD1 OR5V1 SIGMAR1 BHLHE22 HNRNPU SEC11A GPAA1 HAUS4 KCNK9 ACKR1 MYH14 OR12D1 PECR PDXP CBLL1 HBA2 BEST3 VPS16 KLC4 RHOXF2B LCE2A OR2L8

Column: pone.0138726.s006.xlsx-random_modules-rand_72
Genes (67): GPCPD1 SIK1 RNASEL LIPC GTF3C3 COG1 DNAJC11 SFRP2 SLC35A4 RPS24 POLR3G APLP2 ZBTB7A TYW1B DGKB SLN IPO4 ZNF223 UBL4A HYAL1 MRPS11 STRIP2 PAK2 SAP18 TMT1A ERCC6 STYXL1 NPR1 CFAP206 KLHL27 COX20 UCP1 TSHZ1 ADAMTS9 WLS SNX18 ALX3 OPN1MW AKR1C1 FRG2 MICB AKR1C4 NDST1 DXO OR2J3 APOBEC3H PPM1B TPRKB F7 OR10A3 ALOX15 RNF123 PIK3CA KCNMB1 TNRC18 GDE1 TGFB2 CNPY1 IRAG2 ADAD2 RAD51D NICOL1 RNF216 KLHL30 PSME2 NLGN1 ST8SIA4

Column: pone.0138726.s006.xlsx-random_modules-rand_73
Genes (66): LHX9 NXF1 ACOT4 RNF14 ATP6V1G2 ZCCHC8 CCDC34 DHX30 OR8G3 EAPP GMNN SERGEF KCND2 PDE9A GPR87 SERPINA10 MSH5 CNTRL PLEKHG7 TRAPPC4 EXOSC8 ZNF891 UBE2E2 PROKR2 GON4L IGFBPL1 NMUR2 IFI6 FSTL5 C3orf18 HS3ST3B1 POMC CLIC2 ATP5PD PRDM6 IL6R KANSL1L STARD6 TTLL3 TMEM237 OR1D2 C1QTNF4 ENAH NTRK3 PRELID3A SGCA RFX5 C15orf62 YIPF3 KCTD14 RFLNB CSNK2B ADAMTS1 KRTAP19-2 PARD6B OR10J1 ABHD13 TOMM40L LRRTM3 GHDC DNAI3 TADA1 ORC2 OR5T2 ADAMTS4 PMPCA

Column: pone.0138726.s006.xlsx-random_modules-rand_74
Genes (69): KCNJ18 ZACN BOLL C6orf15 RASGEF1A CLCNKB CRIM1 SPOP RPS6KA3 PDE3B ZNF561 MED20 SLC25A43 KRTCAP2 SLC48A1 RFX4 GPSM2 TRIM7 RNF138 AP1B1 WBP11 RFPL2 SDS PLEKHG3 SLF2 BCL2L13 C16orf95 OTUD4 LMF1 FYRD1 UBE2S ARHGAP27 SND1 GINS3 CPQ BRAF KLHL20 DHX16 HEBP1 SERHL2 PDE7A PGAP6 DMBX1 RTN4R ZNF490 UNC13B IFNL2 EIF3C MAGED2 PTRH2 ATXN7L3 NUDT16L1 CH25H ADRA1A SPDYE1 MAGEB17 LRRC43 TAF3 MRPS18B LOC102724197 SIAH1 CLPSL1 CFB ZFP3 SLC16A13 ANGPT2 SLC5A9 HUNK PIAS3

Column: pone.0138726.s006.xlsx-random_modules-rand_75
Genes (62): ANO4 RPS24 TRMT9B C10orf88 BRD4 MAP7D3 APOL4 NADK SCARB2 RARRES1 KLHL21 GTF2H4 EMC8 C3orf38 SMC2 ANKRD22 PROC OR4S1 CDY2A MAGEA8 TMEM185A GNG11 TIPE2 KSR2 B3GAT3 MON1A PNLIPRP2 DDX60 PRUNE1 MIDN PFN1 EPHA4 RCOR3 SEC24C SPRR2G SHOC1 MOCS1 ZNF362 OR2B3 CALML5 FAM174B GNG13 GABRE SH3D19 SOX7 DNTT CIART H3C12 DCAF4L2 ADA2 ATG4B OR2H2 FAM151B CD99L2 TRIM26 SIM1 VANGL1 USP2 HDAC4 IRF9 HCN1 ADGRL3

Column: pone.0138726.s006.xlsx-random_modules-rand_76
Genes (68): DIS3L2 XCL1 AFDN MAOB CAT ZNF629 FTCD ZNF652 HSPA1L LUZP2 MUC2 MYDGF IL6ST SLC25A24 QTRT1 PTPN22 LRRC31 SEC61A1 BRAT1 MED13 CIMAP2 OR8U1 KLRD1 MAST4 KRTAP19-6 MT-CYB RTBDN PALD1 ZC2HC1C OR6C70 VIPAS39 PLA2G7 NFKB1 ADAMTS17 PGR ZNF738 TPTE2 NTF3 ASXL2 PKDREJ TMEM161B TBCA H4C8 LENG9 PCDHB16 ZDHHC19 OR8K1 COMMD5 RACGAP1 CDC42EP5 LZTR1 DHDH MOSMO NDUFS2 SP5 TMEM201 RHOH RNF185 C11orf42 CHURC1 SLC29A4 MKRN3 COX8A SOAT1 PSD OR52N5 YJU2 PLCG1

Column: pone.0138726.s006.xlsx-random_modules-rand_77
Genes (66): CHST5 ADRM1 COTL1 RBBP8NL DNAI2 HLA-DMA SMCR8 HTR1E APOBEC3C PRKCZ TAAR9 NUDT4B FOXJ2 PAIP2 C18orf32 CREB3L3 MIS18BP1 LAG3 GPANK1 H3C13 F2RL3 ANKEF1 ZFYVE21 ORC1 PPP1R10 WBP4 HIF1A FABP2 NCOA4 SLX4IP SPACA1 HAUS5 POPDC1 UPK2 DAG1 HLA-DQA2 ARRDC3 ARHGEF19 CCDC47 TMEM252 WDR81 SMAD4 MEF2C GAL3ST3 BGN CCDC15 AOAH ABO PBX3 OR2T1 FAM124A KNTC1 ADAMTS4 GBF1 TSPAN33 CPQ EIF4B SPDEF SETX ASPH RNF41 MED20 PLA2G2F MED13 MYRIP GLIS1

Column: pone.0138726.s006.xlsx-random_modules-rand_78
Genes (63): UEVLD OR12D3 DHODH FSAF1 PVRIG HEPACAM IRAG1 ACER3 MS4A7 ANAPC11 SMIM29 TMEM132B B4GALT4 POGK ZFTA OR2H2 EFNA1 PGA4 TAFA1 OR8U3 CUL1 ABCA13 OR2M7 DEFB136 COG2 NT5C3A HLA-DQB3 MPLKIP SECTM1 DEFB107B PLRG1 HHIP ARHGEF40 VWA1 DPY19L2 MIA2 AREG GBA1 OR5K3 SCRG1 MSANTD4 CYP39A1 B3GALNT2 ZNF71 GREM1 GP1BB NPPC IFNL3 LCNL1 OXSM ITM2C FNDC1 REXO2 FXYD6 LIMK1 RHPN1 GSKIP ANK1 MAP3K6 CBX6 MAPKBP1 TMTC2 MPIG6B
